Source: Rummagene, which extracts columns of genes from supplementary tables. Genes are given as human symbols even where the study used another organism, and not in the table's order.

Genes (28): ADO AKNA AMPD1 AP4B1 ASTN2 ATP6V1G1 BCAS2 BCL2L15 DCLRE1B DENND2C EGR2 HIPK1 JMJD1C MAGI3 NRAS NRBF2 PHTF1 PTPN22 RHOBTB1 RSBN1 RTKN2 TMEM268 TNC TNFSF15 TNFSF8 TRIM32 WHRN ZNF365
Column: gutjnl-75-3-s002.xlsx-ST14-Unnamed_2; gutjnl-75-3-s002.xlsx-ST14-Unnamed_9

Paper: PMC13018755
